Source: Rummagene, which extracts columns of genes from supplementary tables. Genes are given as human symbols even where the study used another organism, and not in the table's order.

Genes (935): AACS, AARS1, ABCA2, ABCC8, ABHD13, ABHD18, ABI2, ACAP3, ACLY, ACTL6B, ACVR2B, ADAM22, ADCY1, ADCY2, ADGRL1, ADGRV1, ADO, ADPRHL1, AGO1, AGPAT4, AKAP11, AKAP8L, ALG2, ALKBH5, AMACR, AMIGO2, ANAPC2, ANAPC5, ANGEL1, ANK2, ANKIB1, ANKRD13C, ANKRD17, ANO5, AP3B2, APH1B, APLP1, ARF3, ARFGEF3, ARHGAP35, ARHGEF10L, ARHGEF9, ARID1A, ARID3A, ARMCX4, ARNT2, ARPP19, ARRDC4, ASCL1, ASCL2, ASH1L, ASNS, ASPHD1, ASTN2, ASXL3, ATCAY, ATP6AP1, ATP6V0E2, ATP9A, AVIL, AVL9, B9D2, BAZ2A, BAZ2B, BBLN, BCL2L2, BCL7A, BCL9, BEND7, BEX1, BEX2, BEX3, BEX5, BIRC6, BLOC1S6, BPTF, BRD3, BRD4, BRD8, BRPF3, BRSK2, BRWD1, BSCL2, BSDC1, BSN, BTAF1, C10orf95, C15orf40, C17orf113, C1orf122, C1orf53, C21orf58, C22orf42, C2CD4B, C2orf15, C2orf81, C6orf141, C6orf47, C6orf52, CA11, CACNA1A, CACNA1C, CACNA1D, CACNA1H, CADM1, CADPS, CARF, CASD1, CASR, CBFA2T2, CBFB, CBX5, CBX7, CCDC110, CCDC112, CCDC12, CCDC186, CCDC187, CCDC188, CCDC28B, CCDC40, CCDC57, CCDC92, CCK, CCNT2, CDCP1, CDHR3, CDK10, CDK5R2, CDKN1C, CEACAM19, CELF1, CELF3, CELF4, CELSR3, CENPB, CEP15, CEP350, CEP44, CERS6, CFAP300, CFAP418, CFAP43, CFAP65, CFAP92, CGRRF1, CHD4, CHD6, CHD8, CHGA, CHIC1, CHID1, CHRNB2, CIZ1, CLCN4, CLCN5, CLGN, CLOCK, CLPS, CNPY2, CNTN3, COG8, CPB1, CPLX2, CRMP1, CRNKL1, CRYBA2, CSNK1G1, CTXND1, CUTA, DACH1, DACH2, DAGLA, DCAF16, DCTN4, DCUN1D3, DCX, DDB1, DDC, DDX17, DENND4C, DGKG, DHX30, DHX40, DHX9, DICER1, DISP3, DMAP1, DMWD, DNAH14, DNAJA4, DNAJB2, DNAJC12, DNAJC7, DNALI1, DPM3, DPP6, DRC4, DTD1, DUS4L, DUSP26, DUSP8, DVL3, DYNC1H1, DYNLL2, DYRK1B, ECPAS, EFR3B, EGR3, EGR4, EIF2B5, EIF4ENIF1, ELAPOR1, ELAPOR2, ELAVL4, ELL2, ELOF1, ELP1, EMC10, EML6, ENDOV, ENO2, EP300, EPHA10, EPHB3, EPM2AIP1, ERCC2, ERI3, ERICH3, ETV1, EWSR1, EXD2, EXOC5, EXOSC6, EXTL3, F10, FAAH2, FAM117B, FAM131C, FAM149A, FAM161A, FAM168A, FAM181B, FAM199X, FAM222B, FAM91A1, FBLL1, FBRSL1, FBXL20, FBXO30, FBXO33, FBXW11, FEM1A, FEV, FGF17, FKBP2, FMC1, FMN2, FNBP1L, FNDC3A, FOXA1, FOXJ3, FOXP4, FUBP1, FXR2, FYTTD1, FZD3, G6PC3, GAB2, GABARAP, GABBR2, GABRB2, GABRB3, GAD2, GALNT13, GARIN1A, GARNL3, GATC, GCG, GCH1, GCNT2, GDAP1, GDI1, GFRA3, GKAP1, GLS, GLS2, GNA12, GNAS, GNB1, GNB5, GNG13, GNL1, GOLGA7B, GPALPP1, GPC2, GPD2, GPR173, GPRASP2, GPRASP3, GRIK2, GRIPAP1, GSE1, GTF2H1, GTF2IRD2, GTF3C4, GTF3C5, H1-10, H3-3A, HCN4, HCRT, HDAC2, HDAC5, HDAC8, HEXD, HIF1AN, HMCES, HMGN2, HMGN3, HNF1B, HOOK1, HPCA, HS6ST3, HSD11B1L, HSD17B14, HSD17B7, HSPB9, HTATSF1, HUWE1, ICA1, IFI6, IFT122, IFT172, IFT27, IFT56, IKZF5, IL17RB, ILKAP, INSM1, INTS3, IP6K2, IREB2, IRGQ, IRX2, IRX3, ISL1, JRK, KCNB2, KCNC1, KCNC4, KCND3, KCNH3, KCNJ11, KCNK3, KCNMB2, KCTD12, KDM5A, KDM5B, KDM5C, KDM7A, KHDC4, KIF1A, KIF3A, KIF3C, KIF9, KIFAP3, KLC1, KLF10, KLHL12, KLHL24, KMT5B, KPNA1, KPNA6, KSR2, L3MBTL1, L3MBTL2, LATS1, LCMT1, LCOR, LCORL, LEMD2, LENG8, LFNG, LHFPL4, LIN7B, LMX1B, LONRF2, LRCH3, LRP12, LRP2BP, LRRC23, LRRC24, LRRC27, LRRC49, LRRC56, LRRC61, LRRC8B, LUC7L, LUC7L3, MAD1L1, MAGEE1, MAML3, MAN1A2, MAN2C1, MANEAL, MAP1B, MAP1S, MAP2K7, MAP3K10, MAP3K2, MAP4K5, MAP6, MAP7, MAPK8IP2, MARCKSL1, MAST1, MAT2A, MATCAP1, MATCAP2, MBLAC1, MCOLN3, MCRIP1, MDC1, MDK, MDP1, MEAF6, MEGF11, MEGF9, MEMO1, MEX3A, MFHAS1, MIGA1, MLLT11, MLXIP, MLXIPL, MNX1, MOAP1, MORN1, MORN4, MPP2, MSANTD4, MSI1, MSI2, MTERF2, MTHFD2L, MTMR7, MTSS1, MYBPHL, MYEF2, MYL6B, MYSM1, MYT1, MZF1, N4BP2, NAA30, NALCN, NAV1, NAXD, NBEA, NCALD, NCAM1, NECAP1, NF1, NFASC, NGRN, NHS, NICOL1, NISCH, NLK, NLRP1, NMB, NME3, NOL4, NOMO3, NONO, NOS1AP, NPAS4, NPM2, NR0B1, NRCAM, NRIP1, NRSN2, NRXN1, NSD2, NSF, NUDT14, NUDT3, NUP133, NUPR2, OCRL, ODAD4, OGDHL, OPCML, OR51E1, ORC4, OTUD4, OTUD5, OTUD7A, PABPN1, PACRG, PAF1, PAFAH1B2, PAH, PAK3, PAPOLA, PAPPA2, PAQR6, PARD6A, PARP6, PATZ1, PBRM1, PBXIP1, PCDHB10, PCDHB9, PCIF1, PCLO, PCM1, PCNT, PCSK1N, PDRG1, PDS5A, PDX1, PEG10, PELI3, PEX5, PEX6, PFKM, PFN2, PGBD1, PGBD5, PHIP, PHKA2, PHLDB2, PHPT1, PHTF1, PI4KA, PIAS4, PIGM, PILRB, PIN1, PKD1, PKDCC, PLA2G12A, PLCB4, PLEKHB1, PLEKHG3, PMM1, PNMT, PNPLA8, PODXL2, POLL, POLR3A, POM121C, POMZP3, PPFIA2, PPM1B, PPME1, PPP1R26, PPP1R3F, PPP2R5B, PPP3CB, PPP4R3B, PPY, PQBP1, PREPL, PRKAG2, PRKAR1A, PRMT6, PRODH2, PRPSAP2, PRR36, PRRC2A, PRRC2B, PRRT3, PRSS1, PRUNE2, PSD, PSPC1, PTF1A, PTMS, PTOV1, PTPN18, PTPN20, PTPRN, PTPRN2, PTPRT, PUM1, PUM2, PURA, PVR, PYGO2, PYY, QSOX2, R3HDM1, RAB2B, RAB33B, RAB3B, RAB3C, RAB3GAP1, RAB3GAP2, RAB3IP, RABGAP1L, RAD54L2, RADX, RAI2, RANBP2, RANBP3, RASSF10, RBBP6, RBBP9, RBM11, RBM15B, RBM4, RBM5, RBMXL1, RBP4, RBPJL, RCAN3, RDH11, REM2, RETREG2, RFX2, RGP1, RGS4, RHPN1, RIIAD1, RIMKLA, RIMS2, RNASE4, RNASEH2C, RNF212, ROGDI, RPAIN, RPL7L1, RPP14, RPRD2, RPS19BP1, RPS6KA6, RPS6KB1, RPS6KL1, RRM2B, RRN3, RSPH14, RTBDN, RUFY3, RUNDC3A, RUNX1T1, RWDD4, RXFP4, RYBP, SAXO5, SCAMP5, SCARB2, SCFD1, SCG2, SCN8A, SCN9A, SCOC, SCRN1, SCRN3, SCT, SEC14L4, SELENOH, SENP3, SENP6, SENP8, SERPINA6, SETBP1, SEZ6, SEZ6L2, SFMBT1, SFPQ, SFXN5, SH2D6, SHC2, SIGLEC15, SIK3, SIRT1, SKIC3, SLAIN1, SLC18A1, SLC25A12, SLC25A22, SLC25A29, SLC25A33, SLC25A35, SLC29A4, SLC2A11, SLC35D3, SLC35F3, SLC36A4, SLC38A11, SLC39A6, SLC68A1, SLC7A14, SLC7A2, SLC9C1, SLCO5A1, SLF2, SLIT1, SMAD2, SMAD4, SMARCA1, SMARCC1, SMARCC2, SMARCD1, SMARCE1, SMG7, SMIM10L1, SMKR1, SMOC1, SNPH, SNRNP70, SNRPN, SOAT1, SOBP, SOS2, SP4, SPA17, SPATA2L, SPATC1L, SPOCK3, SPRED3, SPRYD3, SPX, SRF, SRRM3, SST, SSU72, ST13, ST18, ST6GALNAC5, STK33, STK36, STMN1, STUM, STX16, STX17, STX5, STXBP4, STXBP5, SUCO, SUGP2, SUPT5H, SV2A, SVOP, SYDE2, SYMPK, SYNPR, SYT11, SYT13, SYT17, TAAR1, TAOK1, TATDN3, TBC1D17, TBC1D24, TBC1D8, TCAP, TCEAL3, TCF20, TCTA, TDG, TECPR1, TEKT2, TENM3, TERF2IP, THBS4, THEM4, THOC2, TIMM17B, TK2, TLE5, TMEM132B, TMEM132D, TMEM145, TMEM163, TMEM17, TMEM178A, TMEM178B, TMEM205, TMEM232, TMEM51, TMEM63C, TMOD2, TMSB15B, TMX4, TNKS, TNKS2, TNRC6A, TOP2B, TOX3, TP53INP1, TPH1, TPPP, TPPP3, TRAPPC6A, TRAPPC9, TRIM27, TRIM37, TRIM66, TRPM5, TRRAP, TSPYL4, TSPYL5, TSTD3P, TTC21B, TTC3, TTLL1, TTLL3, TTLL6, TTR, TUBB2B, TUBB3, TULP4, TUNAR, TXLNA, TZMP1, UBALD1, UBB, UBE2J2, UBE2M, UBE2Q1, UBE2QL1, UBE2W, UBE2Z, UBFD1, UBL7, UBN2, UBOX5, UBQLN2, UBXN7, UCP2, ULK2, UNC119B, UNC13A, UNC13B, USP11, USP13, USP22, USP27X, USP33, USP42, USP47, USP9X, UTY, VAMP2, VAPB, VAV2, VEZF1, VGF, VPS13A, WAC, WDFY3, WDR17, WDR24, WDR31, WDR35, WDR59, WDR6, WDR7, WDR90, WFS1, WHR1, WRNIP1, XKR7, XPNPEP3, XPR1, XTBD1, YIPF3, YIPF6, YTHDF1, YWHAE, ZBED11, ZBTB21, ZBTB26, ZBTB4, ZBTB40, ZC3H14, ZC3H7A, ZCCHC3, ZDBF2, ZDHHC1, ZDHHC17, ZDHHC2, ZFHX2, ZFP62, ZFP91, ZFPL1, ZKSCAN2, ZKSCAN5, ZMAT1, ZMYM2, ZNF10, ZNF180, ZNF182, ZNF197, ZNF232, ZNF24, ZNF25, ZNF264, ZNF268, ZNF3, ZNF316, ZNF32, ZNF33A, ZNF358, ZNF37A, ZNF414, ZNF428, ZNF432, ZNF445, ZNF451, ZNF473, ZNF483, ZNF510, ZNF518A, ZNF544, ZNF580, ZNF608, ZNF618, ZNF620, ZNF622, ZNF641, ZNF653, ZNF688, ZNF713, ZNF738, ZNF764, ZNF771, ZNF776, ZNF785, ZNF84, ZNF875, ZSCAN2
Column: cd-22-0824_supplementary_table_s2_suppst2.xlsx-26-GeneName
Caption: This table contains marker genes identified in each cluster of cells  Click here for additional data file

Genes (368): A1CF, AADAC, ABAT, ABCC2, ABCG5, ABCG8, ABHD14A-ACY1, ABHD6, ABO, ACADS, ACADVL, ACBD5, ACE, ACE2, ACO2, ACOT11, ACOX1, ACP2, ACSL5, ADGRG7, ADIRF, AGMO, AGPAT2, AKR1A1, AKR7A2, ALDH3B1, ALDOB, ALKBH7, AMN, ANKRD40CL, ANO10, ANO6, ANPEP, AP3D1, AP3S1, APOBEC1, APOC2, ARHGEF5, ASS1, ATP1A1, ATP5F1D, ATP5IF1, ATP5MF, ATP5MK, ATP5PF, ATP7B, B3GNT8, BAIAP2L2, BCL2L15, BKGD, BMP1, BST1, BTNL3, BTNL8, C11orf86, C17orf78, C1orf115, C3orf85, CA13, CALM1, CALM3, CASP5, CATSPERG, CBR1, CCL15, CCNE2, CDCA3, CDHR5, CDKN2B, CES2, CFDP1, CFL1, CHCHD5, CHMP4C, CHP2, CIAO2B, CIB2, CISD3, CLDN15, CLDN3, CLDN7, CLRN3, CMPK2, CMTR2, CNDP2, CNIH4, COQ4, CORO2A, CRIP1, CRYL1, CSNK1G3, CYB5A, CYBRD1, CYP2D6, CYP4F12, CYP4F2, DAB1, DCAF11, DECR1, DEFB131A, DGAT1, DHDH, DHRS1, DHRS11, DHRS4L2, DNAJC22, DNASE1, DNPEP, DQX1, DYNC2I2, EDN2, EDN3, EIF6, ELMO3, ELOB, ENPEP, ENTPD2, EPS8L2, ETFB, FABP1, FABP2, FAHD2A, FAM177A1, FAM3C, FBP1, FBXL12, FBXL6, FBXW5, FMO4, FRRS1, FUOM, GALM, GBP3, GDA, GDPD2, GFER, GGT1, GIPC2, GK, GLMP, GLOD5, GLYCTK, GNA11, GNG12, GOLT1A, GPD1, GPR35, GPT, GRAMD2B, GSTA1, GSTA2, GUCD1, H2BC9, HACL1, HADHA, HEBP1, HECTD3, HKDC1, HNF4G, HOOK2, HOXB7, HSD17B11, HSD17B2, HTATIP2, HYCC2, HYKK, IDNK, IFI35, ITPK1, IYD, KDM8, KHK, KIF3B, KLC4, KRT20, LAMA1, LAPTM4B, LETM1, LGALS3, LGALSL, LMTK1, LPIN3, LRRC19, LRRC28, LRRC75B, MAF, MALL, MALRD1, MAOA, MAP2K2, MAP7D1, MARVELD3, MEP1A, METRNL, MFN2, MFSD2A, MIA2, MISP, MLX, MME, MMP24OS, MOCOS, MOGAT2, MOGAT3, MPST, MROH6, MS4A10, MST1, MTLN, MTTP, MUC17, MVP, MYH14, MYL5, MYO1A, MYO1D, MYO7B, NAPRT, NAT2, NDUFA1, NDUFA2, NDUFA3, NDUFB10, NDUFB3, NDUFS6, NFE2L1, NGEF, NHERF1, NHERF4, NPC1L1, NR1H4, NR1I2, NSMF, NUDT8, OAT, OGDH, OPLAH, OSGIN1, OTOP3, OXT, PAFAH2, PALS1, PC, PCK1, PCK2, PCYT1A, PCYT2, PDZD7, PEBP1, PEPD, PEX16, PFKFB2, PHGR1, PHLPP2, PHYKPL, PI3, PLA2G12B, PLAAT2, PLEKHG6, PLEKHS1, PMP22, POR, PPARA, PPP1R16A, PPP2CB, PRELID1, PRELID2, PRKAB2, PRKCZ, PRR13, PSMD8, PTGR1, PTK6, RAB30, RALGPS1, RBBP8NL, RBP2, REEP6, RELL1, RETSAT, RIOK3, RNF7, ROMO1, RSPH3, RWDD3, S100A10, S100A14, SAR1B, SAT2, SCIN, SDF4, SEC13, SEC23A, SELENOS, SFN, SFXN3, SH3GL1, SI, SLC13A2, SLC16A5, SLC1A1, SLC20A1, SLC23A1, SLC25A1, SLC25A43, SLC26A3, SLC27A2, SLC27A4, SLC28A1, SLC28A2, SLC2A2, SLC30A1, SLC35G1, SLC36A1, SLC37A4, SLC39A4, SLC39A5, SLC4A7, SLC51A, SLC51B, SLC52A1, SLC52A3, SLC5A1, SLC5A9, SLC66A1, SLC67A1, SLC6A20, SLC6A4, SLC7A9, SMIM24, SMLR1, SOWAHA, SPATA33, STAP2, SUCLG1, SULT1A1, SULT1A3, SULT1B1, TDP2, THOP1, TKFC, TLDC2, TM6SF2, TMEM120A, TMEM139, TMEM25, TMEM253, TMEM256, TMEM45B, TMEM82, TMPRSS15, TMT1B, TNFRSF14, TNNC2, TPK1, TTC36, TTC38, UBXN2A, UGT1A10, UGT2A3, UNC93A, USH1C, USP2, VIL1, VSIG10, XDH, XPNPEP2, ZBTB7B
Column: cd-22-0824_supplementary_table_s2_suppst2.xlsx-27-GeneName
Caption: This table contains marker genes identified in each cluster of cells  Click here for additional data file

Genes (114): AIMP1, AK6, ALG3, ANP32B, APEX1, ARHGAP11A, ARSL, ATIC, BIRC5, CCNB2, CDKN3, CENPA, CENPF, CENPK, CENPS, DAP3, DCTPP1, DEK, DNAJC2, EEF1B2, EEF1G, EEF2, EIF3D, EIF3L, EIF3M, EXOSC5, GTSE1, H2AZ2, HMMR, HNRNPA1, HNRNPA1L3, IMPDH2, IPO4, LSM5, LSM7, MEST, MKI67, MOK, MRPL11, MRPS27, NABP2, NCAPD2, NCAPD3, NOC4L, NOP56, NSA2, OLFM4, PBK, PCLAF, PDSS1, PLK1, PPP1R1B, PSMG4, PUS1, RABGGTB, RACK1, RAD18, RBM3, RCC1, RPIA, RPL10A, RPL12, RPL14, RPL15, RPL18, RPL18A, RPL22L1, RPL26, RPL29, RPL3, RPL35A, RPL36, RPL37, RPL37A, RPL41, RPL5, RPL7, RPL7A, RPL8, RPLP0, RPLP1, RPS11, RPS12, RPS15, RPS17, RPS18, RPS19, RPS2, RPS21, RPS28, RPS3, RPS3A, RPS4X, RPS5, RPS6, RPS7, RPS9, RTRAF, SAAL1, SAMD1, SDHAF3, SKA3, SLC25A6, SLC27A5, SRPK1, TEDC2, TOMM20, TOMM70, TYMS, UTP14A, WDR43, YBX1, ZNF511, ZNF695
Column: cd-22-0824_supplementary_table_s2_suppst2.xlsx-28-GeneName
Caption: This table contains marker genes identified in each cluster of cells  Click here for additional data file

Genes (714): AAK1, AATF, ABCD2, ABCF1, ABHD17A, ABRACL, ACAP1, ACD, ACTR3, ACTR5, ADAM8, ADGRE5, ADGRG3, AGAP2, AIP, AKAP7, AKIRIN1, AKNA, AMZ2, ANKHD1, ANKRD12, ANKRD13D, ANKRD39, ANKRD49, ANP32E, APBA2, APBA3, APBB1IP, APMAP, APOBEC3C, APOBEC3G, APOBEC3H, ARAP2, ARHGAP15, ARHGAP30, ARHGAP45, ARHGAP9, ARHGDIB, ARHGEF1, ARID4B, ARIH2, ARL4C, ARL6IP6, ARRDC5, ARSG, ASB2, ASF1A, ASTE1, ASXL2, ATF7IP, ATG16L1, ATG2A, ATP1A3, ATP8A1, ATXN2L, ATXN7, AZIN2, B2M, BCL11B, BCL7B, BIN1, BIN2, BLOC1S4, BMAL1, BORCS5, BRD2, BRD9, BTG1, BTN3A1, BTN3A2, BUB3, C11orf21, C16orf54, C1orf52, C1orf56, C9orf78, CA10, CACNA1I, CACYBP, CAMK4, CAPN12, CAPZA1, CASP8, CBL, CBLB, CBLL1, CCDC107, CCDC152, CCDC157, CCDC66, CCDC88C, CCDC91, CCDC97, CCL4, CCL5, CCM2, CCND2, CCND3, CCNH, CCNT1, CCR5, CD101, CD160, CD2, CD226, CD244, CD247, CD28, CD3D, CD3E, CD3G, CD40LG, CD5, CD6, CD7, CD8A, CD8B, CD96, CDADC1, CDC42SE1, CDC42SE2, CDC7, CDIP1, CDK2AP2, CDK5RAP1, CDKN1B, CEACAM21, CEBPZ, CELF2, CENPC, CEP250, CGAS, CGGBP1, CHD2, CHN1, CHORDC1, CHST11, CHST12, CISH, CKLF, CLDND1, CLEC2B, CLEC2D, CLN3, CMC1, CMTM3, CNEP1R1, CNN2, CNOT6L, COLGALT2, COMMD5, CORO1A, CORO7, COX19, CPNE1, CPNE7, CREM, CRLF3, CRTAM, CSF2, CSK, CSNK1G2, CSRNP1, CST7, CTLA4, CTSW, CXCL13, CXCR3, CXCR6, CXorf38, CYB561D2, CYFIP2, CYLD, CYP20A1, CYTIP, DBF4, DCAF15, DCP2, DDX18, DDX24, DDX27, DDX6, DEDD2, DEF6, DENND1C, DENND2D, DERL1, DHX36, DIAPH1, DNAJB1, DNAJB6, DNMT1, DOCK10, DOCK8, DOK2, DRAXIN, DRC2, DRC9, DTHD1, DUSP2, DXO, EIF1, EIPR1, ELL, EMB, EML4, EOMES, EPC1, EPS15, ERCC5, ETS1, EVI2A, EVL, EXOC2, EXOSC1, F8A1, FAM131B, FAM133B, FAM78A, FAM89B, FAS, FASLG, FBXO44, FCHO1, FCRL6, FERMT3, FGD3, FGFBP2, FGFR1OP2, FLT3LG, FMNL1, FNBP1, FOXP3, FSD1, FUS, FYB1, FYN, G3BP2, GAB3, GATA3, GBP5, GCC1, GCNA, GFI1, GGA1, GINS4, GLIPR2, GLMN, GMEB1, GML, GNG2, GNL3L, GNLY, GOLGA8B, GP1BA, GPATCH8, GPN1, GPR171, GPR174, GPR55, GPR82, GRK6, GTF3A, GTPBP1, GTPBP10, GYG1, GZMA, GZMB, GZMH, GZMK, GZMM, H1-3, H2AC20, H2AX, HASPIN, HAUS3, HAUS6, HCST, HEATR9, HELB, HELZ, HENMT1, HERC1, HERPUD2, HLA-C, HNRNPUL1, HSPA8, HUS1, ICAM3, ICE1, ICOS, ID2, IFNG, IFNL1, IKZF1, IKZF3, IL10RA, IL12RB1, IL12RB2, IL17A, IL18RAP, IL2, IL21R, IL22, IL23R, IL26, IL27RA, IL2RB, IL2RG, IL32, IL7R, IL9R, INIP, INPP4A, INTS15, INTS4, IPCEF1, IRAK4, IRF4, ISG20L2, ITGA4, ITGAE, ITGAL, ITGB7, ITK, ITPRIPL1, JADE2, JAK1, JAK3, JAKMIP1, JHY, JMJD6, JMY, KANSL2, KCNAB2, KIF21B, KIF2A, KIR2DL1, KIR2DL3, KIR2DL4, KIR3DL1, KIR3DL2, KLF12, KLF13, KLHDC4, KLHDC7B, KLHL28, KLRB1, KLRC1, KLRC2, KLRC3, KLRC4, KLRD1, KLRF1, KLRK1, KRT81, KRT86, LAG3, LAT, LBH, LCK, LCP1, LDLRAD4, LENG1, LEPROTL1, LINS1, LNPEP, LPXN, LRCH4, LRFN1, LRRN3, LYAR, MAD2L2, MAP4K1, MAPRE2, MARCHF10, MATK, MBNL1, MECP2, MED10, MED17, METTL15, METTL23, METTL4, METTL9, MFSD8, MGAT4A, MICB, MIER1, MIS12, MORN3, MR1, MRPL10, MSH3, MSL2, MTO1, MTRFR, MYBL1, MYO1F, MYO1G, MZT1, NAP1L4, NCOR2, NCR1, NCR2, NEDD1, NFATC3, NKAP, NKG7, NLRC3, NLRC5, NMUR1, NOP58, NPIPB4, NPIPB5, NR3C1, NR4A2, NSMCE3, NUP42, ODF2L, OR2A25, ORMDL1, OTOF, OTULIN, OXNAD1, P2RY11, PABIR3, PAGE5, PAIP2, PAPOLG, PARP10, PARP8, PATL2, PAXX, PBX4, PCID2, PCNX1, PCNX2, PDCD1, PDCD4, PDCL3, PDE4A, PDE4D, PDE7A, PFN1, PGGHG, PGK1, PGLYRP2, PHC3, PHF11, PHF12, PIK3CD, PIK3CG, PIK3IP1, PIK3R1, PIP4K2A, PLAAT4, PLEKHA2, PLEKHF1, PNRC1, POLE3, POLR1E, POLR1H, POLR2B, POLR2C, POLR2J3, POLR3E, POMC, PPIAL4G, PPP1R16B, PPP1R18, PPP1R2, PPP1R2C, PPP2R2B, PPP2R5C, PPP4R3A, PPWD1, PREX1, PRF1, PRKCQ, PRMT9, PRPF38B, PRR5, PRR7, PRRC2C, PSTK, PSTPIP1, PTGDR, PTGER4, PTPN2, PTPN22, PTPN4, PTPN7, PTPRC, PVRIG, PYHIN1, QTGAL, QTMAN, RAB39B, RAB8B, RAC2, RAP1B, RAPGEF6, RASA2, RASAL3, RASGRP1, RASSF1, RASSF5, RBL2, RBM39, RBM48, RELL2, RESF1, REST, REX1BD, RGL4, RHOH, RICTOR, RINL, RLF, RNASEH2A, RNF125, RNF139, RNF157, RNF166, RNF167, RNF168, RNF19A, RNF216, RNF4, ROCK1, RORA, RPF1, RRP1B, RSBN1, RSRP1, RTP5, RUNX3, S100A4, S1PR4, SACM1L, SAMD3, SARAF, SARDH, SCML4, SDHAF2, SELENOT, SELPLG, SEMA4D, SEPTIN1, SEPTIN6, SEPTIN9, SF3A2, SFXN1, SGTB, SH2D1A, SH2D1B, SH2D2A, SH3BP1, SH3KBP1, SHFL, SHLD1, SHLD3, SIKE1, SIRAL2, SIRPG, SIT1, SKAP1, SLA, SLA2, SLAMF1, SLAMF6, SLC10A3, SLC25A38, SLC38A1, SLC5A3, SLC75A1, SLC7A6, SLF1, SLFN12L, SNAI3, SNRNP200, SNRPB2, SNX20, SPN, SPNS3, SPOCK2, SPRTN, SPTY2D1, SRRM1, SRRT, SRSF2, SRSF7, SS18L2, ST3GAL1, ST3GAL5, STAT4, STK10, STK17A, STK17B, STK26, STK4, STYX, SUN2, SUPT3H, SUSD3, SYNRG, SYTL3, TAF7, TAGAP, TANK, TARS3, TBC1D10C, TBC1D25, TBC1D31, TBCC, TBX21, TCF7, TDP1, THEMIS, THUMPD1, TIGIT, TIMM10B, TIMM23B, TMA7, TMC6, TMC8, TMEM120B, TMEM170A, TMEM244, TMEM71, TMIGD2, TNFAIP3, TNFRSF18, TNFRSF25, TNFSF14, TNFSF8, TNFSF9, TNIP3, TOGARAM2, TRA2A, TRAF1, TRAF3IP3, TRAPPC10, TRAT1, TRIM39, TRIM52, TRMO, TRPV2, TSC22D3, TSC22D4, TSEN54, TSPOAP1, TSPYL2, TTC14, TTC24, TTC39C, UBAC2, UBASH3A, UBASH3B, UBE2D2, UBE2S, ULBP2, UNC13D, UQCC4, USB1, USP15, USP16, USP20, USP36, VAMP1, VPS26C, VPS33A, VTI1A, WBP11, WDR33, WDR53, WIPF1, XCL1, XCL2, YPEL1, ZAP70, ZBTB1, ZBTB2, ZBTB25, ZBTB35, ZC3H18, ZC3HAV1, ZCCHC2, ZDHHC18, ZFP36L2, ZFYVE28, ZMYM5, ZNF14, ZNF17, ZNF18, ZNF224, ZNF276, ZNF331, ZNF335, ZNF394, ZNF430, ZNF480, ZNF569, ZNF600, ZNF683, ZNF699, ZNF708, ZNF721, ZNF80, ZNF831, ZNHIT3, ZPR1, ZRSR2
Column: cd-22-0824_supplementary_table_s2_suppst2.xlsx-29-GeneName
Caption: This table contains marker genes identified in each cluster of cells  Click here for additional data file

Genes (43): ABCB9, CD38, CFAP54, CLMB, CPNE5, CRELD2, DCC, DERL3, DNAJB9, DNAJC1, FCRL5, FKBP11, GLCCI1, GPRC5D, HERPUD1, HSP90B1, IGL, IGLL1, IGLL5, ITM2C, JSRP1, KCNK12, KRTCAP2, MEI1, MZB1, PDK1, PLA2G2D, PLPP5, PRDX4, SEL1L, SLAMF7, SLC1A4, SLC38A5, SPCS1, SPCS2, SSR3, SSR4, TENT5C, TXNDC11, TXNDC15, UBE2J1, ZBTB38, ZNF215
Column: cd-22-0824_supplementary_table_s2_suppst2.xlsx-30-GeneName
Caption: This table contains marker genes identified in each cluster of cells  Click here for additional data file

Genes (16): AHSP, ALAS2, FBXO7, FKBP8, GYPC, HBA1, HBA2, HBB, HBD, HBM, MXI1, MYL4, SLC25A37, SLC25A39, SLC4A1, SNCA
Column: cd-22-0824_supplementary_table_s2_suppst2.xlsx-31-GeneName
Caption: This table contains marker genes identified in each cluster of cells  Click here for additional data file

Genes (6): ACTA2, ACTG2, ARHGDIB, CD36, MYL9, SORBS2
Column: 1346.pdf-8-TMEM176A

Paper: PMC10236154 (part 7 of 7)
